Paper: PMC6347369
Source: Rummagene, which extracts columns of genes from supplementary tables. Genes are given as human symbols even where the study used another organism, and not in the table's order.

Column: pone.0205215.s002.docx-0-Gene
Caption: [17]. The full list of these genes and their expression levels are given in **S2 Table**  Expression of genes engaged in redox processes in Me45 and HCT116 cells.(DOCX)  Click here for additional data file
Genes (7): CAT GPX4 GSTO1 GSTP1 PRDX3 RPL41 TXN

Column: pone.0205215.s001.docx-0-Table_S1_Expression_of_genes_engaged_in_redox_processes_in_Me45_and_HCT116_cells_1
Caption: RPL41 transcript was used as reference. Sequences of primers for RT-qPCR were summarized in **S1 Table**  (DOCX)  Click here for additional data file
Genes (573): AATF ABCC2 ABL1 ACE2 ACOX2 ACP5 ACVR2A ADA ADAM9 ADGRB1 ADIPOQ ADNP ADNP2 AGT AGTR1 AGTR2 AIF1 AIFM1 AKR1C3 AKT1 ALAD ALB ALDH3B1 ALKBH1 ALOX12 ANGPTL7 ANKRD2 ANKZF1 ANXA1 APEX1 APOA4 APOD APOE APOM APP APTX AQP1 AREG ARF4 ARG1 ARG2 ARL6IP5 ARNT ASS1 ATG5 ATG7 ATOX1 ATP13A2 ATP2A2 ATP2B4 ATP5IF1 ATP6AP2 ATP7A ATRN AXL BAD BAG5 BCL2 BCR BECN1 BID BIRC2 BMAL1 BMP7 BNIP3 BRCA1 BRF2 BST1 BTG1 BTK CA3 CALM1 CAMKK2 CASP3 CAT CAV1 CAV3 CBX8 CCL19 CCL2 CCL20 CCN1 CCN2 CCNA2 CCNB1 CCR7 CCS CD177 CD34 CD36 CD38 CD74 CDK1 CDK2 CDKN1A CFLAR CHRNA4 CHUK CLIC2 CLU CNR1 CNR2 COL1A1 CPS1 CRK CRP CRYAB CRYGD CST3 CTNNB1 CTNS CYB5R4 CYBA CYBB CYCS CYP1A1 CYP1A2 CYP1B1 CYP2E1 DAPK1 DDAH1 DDAH2 DDIT4 DHCR24 DHRS2 DIABLO DMD DNM1 DNM2 DNM3 DPEP1 DRD5 DUOX1 DUOX2 DUSP1 DYNLL1 ECT2 EDN1 EEF2 EGFR EGLN1 EN1 ENDOG EPAS1 EPB41L5 EPHX1 EPHX2 EPX ERCC1 ERCC2 ERCC3 ERCC6 ERCC8 ERO1A ESR1 ETFDH ETS1 ETV5 EZH2 F2 F2RL1 FABP1 FANCC FBLN5 FBXO7 FBXW7 FCER2 FER FGF8 FKBP1B FMO1 FMO2 FMO3 FMO4 FMO5 FOS FOSL1 FOXM1 FOXO1 FOXO3 FPR1 FPR2 FTO FUT8 FXN FZD1 G6PD GADD45A GBF1 GBX2 GCH1 GCHFR GCLC GCLM GDF3 GLA GLRX2 GLS2 GNAO1 GPR37 GPR37L1 GPX2 GPX3 GPX4 GPX5 GPX7 GRB2 GRIN1 GSR GSS GSTA1 GSTK1 GSTO1 GSTP1 GSTZ1 GUCY1A1 GUCY1B1 HAO1 HBB HDAC1 HDAC2 HDAC4 HDAC6 HES1 HGF HIF1A HK2 HMOX1 HMOX2 HNRNPD HP HSF1 HSP90AA1 HSP90AB1 HSPA1A HSPA1B HSPH1 HTR2B HTRA2 HYAL1 HYAL2 ICAM1 IDH1 IFNG IL10 IL18RAP IL19 IL1B IL6 IMPACT INS INSR IPCEF1 ITGAM ITGB2 JAK2 JUN KCNA5 KDM3B KDM6A KDM6B KDR KHSRP KLF2 KLF4 KPNA4 KRAS KRT1 LEP LHX1 LIAS LONP1 LPO LRP6 LTC4S LYPLA1 MACROH2A1 MAOB MAP2K4 MAP2K6 MAP3K5 MAPK1 MAPK14 MAPK3 MAPK7 MAPK8 MAPK9 MAPT MB MBL2 MCL1 MCTP1 MDM2 MEAK7 MECP2 MELK MET MGMT MGST2 MGST3 MICB MMP14 MMP3 MMP9 MPO MPV17 MSH2 MSRA MSRB1 MSRB2 MT3 MTF1 MTOR MTR MYB MYCN MYOG NAMPT NCF2 NCF4 NDNF NDUFA13 NDUFA6 NDUFB4 NDUFS1 NDUFS2 NDUFS3 NDUFS4 NDUFS8 NEIL1 NET1 NEUROD1 NFE2L1 NFE2L2 NME5 NME8 NNT NOD1 NOD2 NOL3 NONO NOS1 NOS1AP NOS2 NOS3 NOSIP NOX1 NOX3 NOX4 NOX5 NPR3 NPY2R NQO1 NR4A2 NR4A3 NUDT1 NUDT2 NUP93 NXN OGG1 OSGIN1 OSGIN2 OXR1 OXSR1 P2RX4 P2RX7 P4HB PARK7 PARL PARP1 PAWR PAX2 PAX6 PCGF2 PCNA PDCD10 PDE12 PDE8A PDGFB PDGFD PDGFRA PDGFRB PDIA2 PDK1 PDK2 PDK3 PDK4 PDLIM1 PDX1 PENK PGGT1B PID1 PINK1 PKD2 PLA2R1 PLEKHA1 PLK3 PMAIP1 PML PNKP PON2 PON3 POR PPARGC1A PPIF PPP2CB PPP5C PRCP PRDX1 PRDX2 PRDX3 PRDX4 PRDX6 PRG3 PRKAA1 PRKCD PRKD1 PRKG2 PRKN PRKRA PRNP PRODH PRR5L PSAP PSEN1 PSIP1 PSMB5 PTGIS PTGS1 PTGS2 PTK2B PTPRK PTPRN PTS PTX3 PXDN PXN PYCR1 PYROXD1 RAB27A RAC1 RAC2 RACK1 RAD52 RBPMS RELA RFK RGN RGS14 RHOA RHOB RIPK1 RNF41 RORA ROS1 RPS3 RWDD1 S100A9 SCARA3 SCARB1 SCGB1A1 SCN5A SDC1 SDHAF3 SELENOP SELENOW SESN1 SETX SFPQ SFTPD SGK2 SH3PXD2A SHPK SIRT1 SIRT2 SIRT3 SIRT5 SLC18A2 SLC23A2 SLC25A24 SLC30A10 SLC6A4 SLC7A11 SLC7A2 SLC8A1 SMAD3 SMAD4 SNCA SNTA1 SOD1 SOD2 SOD3 SOX17 SPINK1 SPR SRC SSBP3 STAR STAT1 STAT3 STAT6 STAU1 STC2 STK17A STK24 STK25 STK26 STX2 STX4 SUOX SYK SZT2 TACR1 TAT TBX6 TERF2 TERT TFAP2A TGFB1 TGFBR2 THBS1 TICAM1 TIGAR TLR2 TLR4 TLR5 TLR6 TMED2 TMEM161A TNF TNFAIP3 TOR1A TP53 TPM1 TPO TRA2B TRAF2 TRAP1 TRPA1 TRPC6 TRPM2 TRPV1 TSC1 TSPO TUSC2 TWIST1 TXN TXN2 TXNIP TXNL1 TXNRD1 TXNRD2 TXNRD3 UBIAD1 UCN UCP1 UCP2 UCP3 VAV1 VCP VNN1 VRK2 WASL WNT1 WNT16 WRN XDH XPA XRCC1 ZC3H12A ZNF205 ZNF277 ZNF580
